Gene lists read by software from the paper's tables and supplementary files (Rummagene). Names were converted to human gene symbols, whatever the organism studied; row order is not kept.

Genes (6): AQP1 HR NR1D2 RAPGEF5 SGSM3 TPR
Column: fphys-02-00040.nxml--Variable
Caption: for the outcomes of two-way repeated measures analysis of variance are shown in Table **2**  Outcomes of two-way repeated measures analysis of variance for data shown in Figures 2, 3, and 5–8MAPHRCORBFTPRRVRGFRUNa+VFENa+

Paper: PMC3141355
